Source: Rummagene, which extracts columns of genes from supplementary tables. Genes are given as human symbols even where the study used another organism, and not in the table's order.

Genes (7): IL6, LPL, LIPE, SREBF1, ACLY, PNPLA2, SLC2A4
Column: ijms-23-03740.nxml--Gene
Caption: random hexamer primers according to the recommendations of the manufacturer. Gene amplification using primers (**Table 1**)  List of primers used in the studyResistinIL6TNFαACLPPAR gammaSREBP1C/EBPαLPLATGLHSLGLUT4

Paper: PMC8998733
